Paper: PMC11225425
Gene lists read by software from the paper's tables and supplementary files (Rummagene). Names were converted to human gene symbols, whatever the organism studied; row order is not kept.

Column: 12964_2024_Article_1719.nxml-Table_1-Subfamily
Genes (13): TBX22, TBX6, TBX5, TBX15, TBX18, TBR1, TBXT, TBX1, TBX2, TBX3, TBX4, TBX20, TBX19
